Gene lists read by software from the paper's tables and supplementary files (Rummagene). Names were converted to human gene symbols, whatever the organism studied; row order is not kept.

Genes (6): SLC9A7, ALDOC, NDRG1, COX6C, VKORC1, ANGPTL4
Column: 10495_2026_Article_2262.nxml-Table_5-Gene_name

Genes (8): HIPK1, NFATC4, CALM2, CCNB2, SLC25A6, MYBL2, CALM3, COX6C
Column: 10495_2026_2262_MOESM2_ESM.docx-4-Unnamed_0

Paper: PMC12830502
